Paper: PMC12686538
Source: Rummagene, which extracts columns of genes from supplementary tables. Genes are given as human symbols even where the study used another organism, and not in the table's order.

Column: 44321_2025_330_MOESM3_ESM.pdf-0-Protein_name
Genes (7): CDH1 CFTR CLDN10 KRT7 KRT8 SLC4A4 SOX9

Column: 44321_2025_330_MOESM4_ESM.xlsx-Top_100-Unnamed_2
Genes (94): ACTB ACTBL2 ACTN1 ACTN2 ADIRF AHNAK ALB ALDOA ANXA1 ANXA2 ANXA5 AS3MT ATP5F1A ATP5F1B CALR CAPG CFAP45 CFL1 EEF1A1 ENO1 ENO3 FABP5 FLNA GAPDH GOT2 H1-2 H1-3 H3-3A HNRNPA1 HNRNPK HSP90AB1 HSPA1B HSPA2 HSPA8 HSPB1 HSPD1 HSPE1 ITGA6 ITGB4 KRT15 KRT17 KRT19 KRT5 KRT6A KRT75 LDHA LDHB LMNA MDH2 MIF MYH9 MYL6 NDRG1 NME2 NPM1 NUCLEOLIN PDLIM1 PFN1 PGAM1 PGK1 PKM PLEC PLS3 PPIA PRDX1 PRDX2 PRXL2A RAB1B RAN RPL6 RPLP0 RPLP2 RPS19 RPS25 RPS27A S100A10 S100A11 S100A16 S100A6 SERPINB10 SFN SLC25A5 SLC2A1 STK35 TAGLN2 TKT TPI1 TTR TUBA1B TUBB TXN UGT1A6 YWHAB YWHAZ

Column: 44321_2025_330_MOESM4_ESM.xlsx-Top_100-Unnamed_4
Genes (99): ACTA1 ACTN4 AGR2 AHNAK ALDH2 ALDOA ANXA10 ANXA2 ANXA4 ANXA5 ATP1A1 ATP5F1A ATP5F1B CA2 CALR CANX CFL1 CLTC CTSE DNAH8 DSP EEF1D EEF2 ENO1 EPPK1 ERO1A GAPDH GSTP1 H1-5 H4C1 HNRNPA2B1 HNRNPD HNRNPK HSP90B1 HSPA5 HSPA8 HSPA9 HSPD1 HSPE1 KRT1 KRT18 KRT19 KRT77 KRT8 LDHA LDHAL6B LDHB LMNA LYZ MDH2 MIF MT-CO2 MUC1 MUC5AC MYH9 MYL6 NPM1 NUCLEOLIN P4HB PARK7 PDIA3 PDIA6 PFN1 PGAM1 PGC PGK1 PHGDH PKM PPIA PPIB PRDX3 PRDX5 RAN RPL11 RPL14 RPL27A RPL7 RPLP1 RPN1 RPS28 RPS8 S100A10 S100A11 S100A6 S100P TAGLN2 TKT TPI1 TPM3 TSPAN8 TTR TUBB TXN UGDH VCP VDAC1 VIL1 YWHAE YWHAZ

Column: 44321_2025_330_MOESM5_ESM.xlsx-Bulk_RNA-Seq_analysis-Unnamed_0
Genes (2486): A2M A4GNT AAAS AADACL2 AAMP AAR2 AASDH ABCA1 ABCA5 ABCB6 ABCB9 ABCC1 ABCC3 ABCD4 ABCG5 ABCG8 ABHD12 ABHD16A ABHD18 ABL1 ABL2 ABR ACAP1 ACAP3 ACBD5 ACER1 ACOT9 ACP2 ACP6 ACRBP ACSBG1 ACSL4 ACTR1B ACTR8 ACVR1 ACVR2A ACVR2B ACYP1 ADAM10 ADAM19 ADAM28 ADAM8 ADAMDEC1 ADAMTS4 ADAMTS5 ADAMTS7 ADAMTS9 ADAMTSL1 ADAMTSL2 ADAP1 ADAT1 ADD1 ADGRD1 ADGRE5 ADGRF1 ADGRL3 ADH1C ADH5 ADI1 ADM ADNP ADORA1 ADPRH ADRA2A ADRA2B AEBP1 AFAP1 AFG1L AGA AGAP3 AGBL4 AGO2 AGPAT4 AHCY AIDA AIF1L AIFM3 AIG1 AIRE AK4 AKR1D1 ALDH1A1 ALDH1L2 ALDH3A1 ALDOB ALDOC ALG6 ALKBH5 ALOX5AP ALOXE3 ALPK1 ALPL AMZ2 ANAPC1 ANAPC15 ANGPTL4 ANKDD1B ANKHD1 ANKRD13A ANKRD37 ANKRD39 ANKRD49 ANPEP ANXA11 ANXA6 AOC1 AOPEP AOX1 AP1AR AP1G2 AP3B1 AP4B1 AP4S1 AP5M1 APLN APLP1 APOBEC1 APOE APOOL APPL1 APPL2 AQP3 AQP5 AQP8 ARAP1 ARAP3 AREG ARFGAP3 ARFRP1 ARHGAP17 ARHGAP28 ARHGAP42 ARHGEF16 ARHGEF39 ARHGEF7 ARID1A ARID2 ARID3C ARL10 ARL3 ARMC5 ARNT2 ARPC3 ARPC4 ARSK ARVCF ASB13 ASB8 ASCL2 ASGR2 ASIC1 ASIC4 ASNS ASPH ATAD2 ATF1 ATF4 ATF6 ATG13 ATG2A ATG2B ATG7 ATL1 ATL2 ATOH7 ATOH8 ATP13A3 ATP1B2 ATP23 ATP2A1 ATP2A3 ATP2B2 ATP2B4 ATP5MC2 ATP5MK ATP5PO ATP6V0D1 ATP6V1D ATP6V1G1 ATP8B3 ATP9A ATRX ATXN1L ATXN2 ATXN2L ATXN7L3 AUTS2 AXIN2 B3GALT4 B3GNT7 B4GALNT3 B4GALNT4 BABAM1 BABAM2 BAG6 BANK1 BAZ1B BBS10 BBX BCAN BCAS4 BCKDK BCL2L1 BCL2L14 BCL2L15 BCLAF1 BCORL1 BDKRB2 BECN1 BEST4 BET1 BEX5 BIN2 BLNK BLTP1 BLVRB BMAL1 BMP3 BMP7 BMS1 BMX BNIP3 BNIP5 BORCS5 BORCS6 BPI BPNT1 BRAT1 BRD1 BRD3 BRF1 BRMS1 BTBD7 BTBD8 BTD BTG3 BTN2A2 BUB1 C10orf90 C11orf52 C11orf97 C14orf119 C17orf58 C18orf32 C18orf54 C19orf25 C1QBP C1orf53 C2CD3 C2orf66 C3orf18 C3orf62 C6orf132 C6orf62 C6orf89 C8orf74 C9 C9orf78 CA1 CA11 CA2 CA4 CA5A CA9 CABIN1 CABLES1 CABLES2 CABP7 CACFD1 CACNA1F CACNA1I CACNB1 CACTIN CADPS2 CALB1 CALCOCO2 CALCRL CALML5 CALR3 CALU CALY CAMK2A CAMKMT CAMKV CAMSAP3 CAPN1 CAPN12 CARD19 CARD9 CARNMT1 CARNS1 CASKIN1 CASP1 CASP6 CASTOR2 CASZ1 CAT CATSPER2 CATSPER4 CATSPERG CAV1 CAV2 CBX1 CBX2 CCBE1 CCDC107 CCDC12 CCDC126 CCDC127 CCDC136 CCDC150 CCDC159 CCDC167 CCDC22 CCDC28B CCDC3 CCDC43 CCDC51 CCDC62 CCDC85B CCDC88A CCDC89 CCDC91 CCL4 CCL5 CCM2 CCM2L CCNB1IP1 CCND1 CCNO CCNP CCNY CCNYL1 CCS CCT4 CCT7 CCT8 CD109 CD164L2 CD19 CD34 CD37 CD38 CD4 CD40 CD70 CDA CDC16 CDC37 CDC42BPB CDC42EP3 CDC5L CDCP1 CDH1 CDH22 CDH24 CDH6 CDHR5 CDK3 CDKN1C CDKN2AIP CDKN3 CDON CDS2 CDYL2 CELF5 CENPK CENPT CEP20 CEP72 CEP85 CERCAM CERS2 CFAP276 CFAP300 CFAP45 CFAP97 CFDP1 CHAC1 CHCHD5 CHD6 CHEK2 CHIC2 CHM CHMP1A CHMP2A CHRAC1 CHRD CHRNB1 CHRNG CHST3 CHSY1 CIAO1 CIART CILP2 CISD2 CITED2 CIZ1 CLBA1 CLCA4 CLCN3 CLCN7 CLDN2 CLEC11A CLIC5 CLIP3 CLK3 CLN6 CLPB CLPP CLPTM1 CLRN3 CLSTN3 CMC1 CMPK2 CMSS1 CMTM3 CMTM7 CNN3 CNNM3 CNOT6 CNPY3 CNTNAP1 CNTROB COA7 COBLL1 COG2 COL13A1 COL14A1 COL17A1 COL3A1 COL8A2 COMMD3 COMMD5 COMP COPS2 COPS7A CORIN CORO1B CORO2A CORO6 COX16 COX7A2 COX7A2L COXFA4L2 CPA6 CPEB4 CPLANE1 CPNE1 CPNE3 CPNE5 CPNE6 CPNE8 CPT1B CPT1C CR2 CRAMP1 CREB1 CREBBP CRELD1 CRHBP CRLF1 CRLF3 CRLS1 CRNN CROCC2 CRTC1 CRYBA2 CSNK1G2 CSRNP2 CSRP1 CSTF1 CTCF CTDSP1 CTNNA1 CTNND2 CTR9 CTRC CTSS CTSZ CTTNBP2NL CUEDC1 CUX1 CXADR CXCL12 CXXC1 CYB561A3 CYB561D1 CYB5D2 CYB5R3 CYP24A1 CYP26B1 CYP2S1 CYP2W1 CYP39A1 CYP4V2 CYREN CYTH1 DAB2 DACT1 DAP3 DAPK2 DAPK3 DAPL1 DAPP1 DARS1 DAXX DBN1 DBP DCAF16 DCAF8 DCAKD DCLRE1C DDB2 DDIT4 DDN DDR1 DDX10 DDX21 DDX25 DDX41 DDX42 DDX5 DDX6 DDX60 DEAF1 DEF8 DEFB1 DENND1A DENND1B DENND4A DERPC DET1 DFFB DGAT1 DGAT2 DGCR8 DHODH DHRS11 DHRS3 DHX16 DHX32 DHX58 DHX9 DIO2 DIRAS2 DIS3L DISP1 DKK3 DKKL1 DLG4 DLK2 DLL1 DLL4 DLX2 DLX4 DMAC2 DMP1 DMPK DNA2 DNAAF6 DNAH5 DNAJB6 DNAJC15 DNAJC19 DNAJC5 DNAJC7 DNAL4 DNASE1L1 DNASE2 DNTTIP2 DOCK1 DOCK7 DOK5 DPAGT1 DPH6 DPP4 DPRX DPYD DPYS DQX1 DRAP1 DRC10 DRC12 DRC7 DSC1 DSEL DSTN DTX4 DUSP12 DUSP16 DUSP22 DUSP28 DUSP4 DUSP6 DVL3 DYNC1H1 DYNC1I2 DYNLL2 DYRK1B DZIP1L E2F4 EARS2 EDEM1 EDF1 EDN2 EDNRB EEF1B2 EEF1G EEIG1 EFCAB14 EFCAB5 EFCAB7 EFEMP2 EFNB2 EFR3B EGF EGFL7 EGLN3 EHD1 EHD4 EHMT1 EHMT2 EIF2A EIF2B3 EIF2D EIF2S2 EIF3E EIF3M EIF4A2 EIF4B ELF1 ELFN2 ELK4 ELL3 ELOF1 EMC9 EMID1 EML1 EML4 EMP3 ENDOV ENG ENO1 ENO2 ENOSF1 ENPEP ENTPD1 ENTPD4 ENTREP3 EPB41L3 EPB41L4A EPC1 EPC2 EPDR1 EPHA10 EPHA4 EPHX1 EPN1 EPS8L2 ERBB3 ERBB4 ERCC3 ERCC8 ERF ERFL ERO1A ERO1B ERRFI1 ESF1 ESYT3 ETV4 ETV5 ETV6 EVC EVL EVPL EXD2 EXOC3 EXOC7 EXOSC9 EYA2 F3 FAAP100 FAAP24 FABP1 FABP9 FADS3 FAH FAIM2 FAM110B FAM13A FAM13B FAM149A FAM149B1 FAM161A FAM161B FAM177A1 FAM185A FAM193A FAM222A FAM234B FAM241B FAM43B FAM53B FAM89B FANCE FAR1 FARP1 FASTKD5 FBLN5 FBRSL1 FBXL12 FBXL15 FBXO41 FCGBP FCHO2 FDCSP FECH FEM1A FER1L6 FGB FGD3 FGD5 FGF19 FGFR3 FGL2 FHL1 FIBP FILIP1L FIZ1 FJX1 FKBP10 FKBP14 FKBP15 FKBP1B FKBP9 FLAD1 FLOT2 FLRT2 FLYWCH1 FLYWCH2 FMC1 FMNL1 FMNL2 FMNL3 FMO4 FMR1 FNDC3A FOS FOSL1 FOSL2 FOXQ1 FOXS1 FPGS FPGT FRAS1 FRAT2 FRMD8 FRS2 FRZB FSTL3 FTO FTSJ1 FTSJ3 FUOM FXR1 FXYD1 FZD1 FZD5 FZD8 FZR1 GAB1 GABBR2 GABPB1 GADD45B GAK GALNT14 GALR2 GALR3 GAP43 GAPDH GAREM2 GARIN1A GARIN5A GARNL3 GATAD2A GATD1 GBA2 GBA3 GBE1 GBGT1 GBP2 GCK GCKR GCLC GCNT3 GDF15 GDF6 GDF9 GEMIN4 GEMIN5 GET3 GFAP GFPT1 GFPT2 GFUS GGCX GGPS1 GGT6 GHSR GIT1 GJB3 GJB5 GKN1 GKN2 GLDN GLE1 GLS GLUD1 GLUL GLYCTK GLYR1 GNAI2 GNAL GNB1L GNL2 GNL3 GNMT GNPAT GNPTG GOLT1B GOPC GOT2 GPANK1 GPAT3 GPATCH11 GPD1 GPI GPLD1 GPR137B GPR137C GPR15 GPR155 GPRC5C GPRIN1 GPS1 GPS2 GPT GPX1 GPX3 GPX4 GPX8 GRB14 GRHL2 GRID2 GRID2IP GRIK2 GRIK4 GRIK5 GRIN2D GRIN3B GRIP1 GRIP2 GRK1 GRM2 GRTP1 GSAP GSTA4 GTF2I GTF2IRD1 GTF3C2 GTF3C4 GTF3C5 GTPBP4 GUCA2B GXYLT2 H1-0 H3-3A H3-3B HABP4 HACD1 HACL2 HADH HAPLN3 HAPSTR1 HAUS7 HAX1 HCCS HCLS1 HCN3 HDAC10 HDAC11 HDDC2 HDDC3 HDGF HDIP1 HECTD2 HERC1 HERC4 HERC5 HERC6 HES7 HEXIM1 HEXIM2 HEYL HIF1A HIF1AN HIF3A HILPDA HIP1R HIPK2 HK1 HLCS HLTF HMGN3 HMGN4 HMGXB4 HNRNPAB HNRNPH3 HOMER1 HOOK2 HP1BP3 HPCAL4 HPRT1 HPS5 HPSE HR HRH4 HS3ST3A1 HS6ST3 HSD11B2 HSD17B10 HSD17B12 HSD3B7 HSDL2 HSPA1L HSPA5 HSPB6 HSPB8 HTD2 HTRA1 HUS1 HYOU1 HYPK IARS1 ID1 ID2 ID4 IFI44 IFI44L IFI6 IFIT1 IFIT2 IFT46 IFT81 IGDCC4 IGFALS IGFBP4 IKZF1 IL17C IL18 IL1A IL20RA IL22RA1 ILF2 IMP4 IMPDH1 ING2 ING4 INPP5E INPP5F INPP5K INSC INTS15 INTS8 IP6K1 IP6K2 IPO13 IPO9 IQCB1 IRAK3 IRGQ IRS1 IRX3 ISCU ISG15 ISYNA1 ITFG1 ITFG2 ITGA4 ITGA6 ITGAM ITGB1BP1 ITGB2 ITGB3 ITGB4 ITGB8 ITIH3 ITPKB ITPRID1 JAGN1 JAKMIP3 JMJD4 JRKL JUP KANK1 KANK2 KANK3 KARS1 KASH5 KATNAL1 KATNIP KCNA3 KCNAB1 KCND2 KCNE5 KCNIP3 KCNJ11 KCNJ14 KCNJ16 KCNJ18 KCNK1 KCNK5 KCNN3 KCNQ1 KCNS1 KCTD10 KCTD15 KCTD2 KCTD8 KCTD9 KDELR3 KDM3A KDM4C KDM5A KHK KIAA1143 KIAA1755 KIF3A KIF5A KIF7 KIF9 KIFAP3 KLC4 KLF8 KLF9 KLHDC4 KLHL2 KLHL32 KLHL4 KLHL9 KNG1 KPNA5 KRCC1 KREMEN2 KRT20 KRT80 KRTCAP2 L1CAM L3MBTL3 LAMA3 LAMB2 LAMB3 LAMTOR1 LANCL3 LAPTM4B LARGE2 LARP1B LARP6 LAT2 LCA5 LDAF1 LDHA LDHD LDLR LDLRAD3 LDLRAD4 LEF1 LENG9 LEPROT LGALS1 LGALS12 LGALS13 LGR4 LGR5 LGR6 LHFPL2 LHFPL6 LIMK2 LINGO1 LIPG LLGL2 LMAN1 LMBR1 LMF1 LMO1 LMO7 LMOD1 LMTK1 LNX2 LONP1 LOXHD1 LOXL1 LOXL2 LOXL4 LPAR1 LPAR2 LPCAT2 LPIN1 LRATD1 LRIG3 LRIT3 LRP2BP LRP4 LRPPRC LRRC1 LRRC4 LRRC4B LRRC61 LRRK2 LRRN3 LRRTM4 LSM14B LSM6 LSMEM2 LSP1 LSR LSS LTBP4 LTBR LY96 LYNX1 LYPD6B M1AP MAB21L3 MACF1 MACO1 MACROD1 MAD1L1 MAD2L1 MAFF MAGEF1 MAGI1 MAGOHB MAK16 MAL2 MALSU1 MAML1 MAMLD1 MAN1A1 MAN1C1 MAP1B MAP2K1 MAP3K11 MAPK12 MAPK4 MAPK9 MARCKS MARS2 MARVELD2 MARVELD3 MASP1 MAST1 MAST3 MATCAP1 MAU2 MB21D2 MBOAT7 MCAM MCEE MCOLN1 MCOLN2 MCPH1 MCTP2 MDFI ME1 MEA1 MEAF6 MED10 MED18 MED9 MEDAG MEF2B MEF2C MEIS1 MELK MELTF MET METAP1 METAP2 METTL15 METTL23 METTL26 METTL3 METTL9 MEX3B MFAP1 MFGE8 MFN2 MFRP MFSD12 MGAM MGAM2 MGAT3 MGAT4C MGME1 MICAL2 MIF MIGA2 MIX23 MKLN1 MKRN1 MKRN2 MKRN2OS MLKL MLST8 MLXIP MMP11 MMP12 MMP19 MMP2 MMP25 MMP3 MMP8 MMP9 MMRN2 MN1 MNAT1 MNDA MOB3B MOB3C MON1A MON1B MORC3 MORC4 MOXD1 MPHOSPH8 MPI MPL MPND MPV17 MROH1 MRPL10 MRPL21 MRPL37 MRPL45 MRPL54 MRPS18B MRPS18C MRPS33 MRPS9 MRS2 MSI1 MSMB MSRB1 MST1R MSTO1 MT-ATP6 MT-ATP8 MT-CO1 MT-CO2 MT-CO3 MT-ND5 MT1A MTA3 MTAP MTERF1 MTHFD1L MTHFD2 MTHFD2L MTMR1 MTMR14 MTO1 MTR MTRES1 MTUS1 MTX3 MUC15 MX1 MXD4 MYBPH MYBPHL MYDGF MYH14 MYL12A MYL3 MYO1A MYO1D MYO1G MYO9A MYOM3 MYORG MZF1 MZT1 NAA25 NAA40 NAA60 NAAA NADSYN1 NAGA NAMPT NANS NAP1L1 NAPA NAPSA NATD1 NAV3 NAXD NBL1 NCBP2 NCDN NCKIPSD NCOA1 NCOA2 NCOA5 NDOR1 NDRG1 NDST1 NDUFAF5 NDUFAF6 NDUFAF8 NDUFB4 NDUFB5 NDUFB7 NDUFC2 NDUFS2 NDUFS4 NDUFS6 NDUFV2 NECAP2 NEDD8 NEK6 NF1 NFAT5 NFATC4 NFE2L1 NFIC NFX1 NFXL1 NFYC NGF NHLRC2 NHSL1 NIPA1 NIPAL2 NIT1 NKAP NKIRAS2 NKPD1 NKX6-2 NLGN3 NLRC5 NMD3 NME2 NMNAT2 NOL6 NOP53 NOVA2 NOX1 NOXA1 NPAS1 NPEPPS NPHS1 NPM2 NPR1 NR2C1 NR2C2 NR2F2 NR4A1 NRAP NREP NRF1 NRG3 NRP2 NSA2 NSMCE2 NSUN4 NT5C NT5C1A NTM NUAK2 NUBP1 NUBP2 NUCB1 NUCKS1 NUDCD3 NUDT17 NUDT18 NUDT21 NUDT22 NUDT3 NUDT5 NUP35 NUP43 NUP54 NUP62CL NUTF2 NXPH3 NYAP1 OAF OAS1 OBSCN OCLN ODR4 OGDHL OGFRL1 OLA1 OLFM1 OLFML2B ONECUT2 OR51E1 ORAI1 ORC4 OSBP OSBPL10 OSBPL3 OSGEP OSR1 OSTM1 OTOP2 OTOP3 OTUD4 OTUD5 OTUD6B OTUD7B OTULIN OXSM OXSR1 P2RX2 P2RX4 P2RY2 P3H3 P4HA1 P4HA2 P4HA3 P4HB PAAF1 PABIR2 PABPC4 PABPC4L PACC1 PACSIN1 PAG1 PALS1 PAM16 PANK1 PANK2 PAQR7 PARP12 PARP14 PARP2 PARP3 PARP8 PBDC1 PBX1 PCCB PCDH1 PCDH10 PCDH9 PCDHAC2 PCDHGB5 PCGF6 PCNX3 PCOLCE PCSK4 PCSK5 PCSK7 PDCD6 PDCL PDE10A PDE1C PDE2A PDE6A PDE6C PDE7B PDGFB PDGFD PDGFRA PDGFRB PDHX PDK1 PDLIM5 PDXP PDZD11 PDZD2 PDZRN4 PEAK3 PECR PER2 PEX11A PEX11G PEX16 PFDN2 PFDN4 PFKFB3 PFKL PFKP PGA5 PGAM1 PGAM5 PGBD2 PGBD5 PGK1 PGM1 PGRMC2 PHB2 PHC1 PHF14 PHF2 PHF20L1 PHF21A PHF21B PHIP PHKB PHKG2 PHLDA1 PHLDA2 PHYKPL PI4KA PIGF PIGV PIH1D1 PIK3C2G PIK3CD PIK3IP1 PIK3R4 PIKFYVE PIMREG PIN4 PINK1 PIP4K2A PIP4K2B PIP4K2C PIP4P2 PIP5K1B PIP5K1C PIP5KL1 PIWIL4 PJA1 PKLR PKN3 PLA2G10 PLA2G3 PLAAT3 PLAU PLB1 PLCD1 PLCD3 PLCG1 PLCL2 PLD1 PLD3 PLEKHA6 PLEKHA7 PLEKHF1 PLEKHG1 PLEKHG2 PLEKHG5 PLEKHH2 PLEKHM3 PLEKHO1 PLEKHO2 PLOD1 PLP2 PLPP6 PLPPR2 PLPPR4 PLSCR1 PLSCR4 PLXDC1 PLXNB1 PLXND1 PMEL PMEPA1 PMF1 PMM2 PMS2 PMVK PNP PNPLA2 PNPLA7 PNRC2 PODXL2 POF1B POFUT1 POFUT3 POLH POLN POLQ POLR1F POLR1G POLR2D POLR2M POLR3B POLR3D POMGNT2 POMP PON1 PON2 POR POU6F1 PPA1 PPARGC1B PPEF1 PPEF2 PPFIA4 PPIP5K2 PPM1H PPM1J PPP1R11 PPP1R12C PPP1R14A PPP1R18 PPP1R3G PPP2R2B PPP2R2C PPP3CB PPT2 PRDM11 PRDM16 PRDX1 PRDX2 PRDX3 PRDX4 PRDX6 PREB PRELID2 PRELID3A PRICKLE1 PRIMPOL PRKCA PRKCD PRKCSH PRKRA PRLR PRMT2 PRMT9 PROCA1 PROCR PROM1 PROM2 PROSER2 PRRC1 PRRC2A PRRG2 PRRT3 PRSS33 PRTFDC1 PSAPL1 PSCA PSD2 PSEN1 PSMA6 PSMC4 PSMC5 PSMC6 PSME3IP1 PSMF1 PSPH PTCD2 PTGES PTGFR PTGIS PTP4A2 PTP4A3 PTPA PTPN21 PTPRE PTPRH PTPRN PUM1 PURG PXMP2 PYCR1 QRICH1 QRSL1 QTRT1 RAB11B RAB11FIP2 RAB11FIP4 RAB17 RAB26 RAB27A RAB29 RAB34 RAB36 RAB37 RAB3A RAB42 RAB4A RAB5C RABEPK RABL3 RAC2 RACGAP1 RACK1 RAD23A RAD51C RALA RALGPS1 RAMP1 RANBP2 RANBP3 RANBP6 RASA3 RASGEF1B RASGRP3 RASL10B RASL11A RASSF1 RASSF2 RASSF6 RBAK RBKS RBL1 RBM15 RBM15B RBM42 RBM44 RBM4B RBMS1 RBP2 RBPJ RCAN1 RCC1L RCVRN RDH10 RDH14 RECQL5 REL RELCH RELN RESF1 RETREG1 RETREG3 REXO5 RFLNB RFNG RFTN1 RGL3 RGS2 RGS6 RGS8 RHBDL1 RHBDL3 RHOB RHOD RHOQ RILPL1 RIMKLA RIMS3 RIN2 RING1 RIOX2 RIPK1 RIPPLY1 RLF RMC1 RMP24 RMP64 RNASE4 RNF112 RNF150 RNF20 RNF32 RNFT1 RNPEP RP9 RPAP3 RPIA RPL22 RPL23 RPL24 RPL26 RPL27 RPL29 RPL3 RPL31 RPL35A RPL36AL RPL4 RPL6 RPP30 RPRD1A RPS15A RPS17 RPS18 RPS23 RPS25 RPS27A RPS3 RPS3A RPS4X RPS6 RPS6KA4 RPS7 RPUSD3 RRAGD RRAS RRM2B RRP36 RSAD1 RSAD2 RSPO1 RSRC2 RTL6 RTN4R RUFY1 RUSC2 RWDD3 S100A1 S100A4 S100PBP SACK1A SACS SAFB2 SALL2 SAMD11 SAMD9 SAP30BP SARM1 SARNP SAT1 SAT2 SATB1 SBDS SBF2 SCAMP4 SCAND1 SCARB1 SCRN3 SCYL1 SDAD1 SDCCAG8 SDR39U1 SEC14L1 SEC16A SEC16B SEC22C SEC23A SEC24D SEC61G SELENBP1 SELENOM SELENOO SEMA3C SEMA4F SEMA6A SEMA6B SEMA6D SEMA7A SENP8 SEPTIN10 SEPTIN6 SERGEF SERPINA1 SERPINB6 SERPINE2 SERTAD1 SERTAD4 SESN1 SESN3 SETD2 SETD5 SETD9 SF3A1 SFR1 SFRP1 SFTA2 SFTPD SFXN1 SFXN4 SGK1 SGPP2 SGTA SH2B2 SH2B3 SH2D2A SH3BGR SH3BP5 SH3GLB2 SH3PXD2B SHC3 SHH SHISA4 SHROOM3 SIAH1 SIRAL1 SIRT1 SIVA1 SKAP2 SKIC3 SLC12A2 SLC12A8 SLC15A1 SLC15A4 SLC16A11 SLC16A2 SLC16A3 SLC16A8 SLC17A7 SLC1A4 SLC20A1 SLC22A15 SLC22A23 SLC25A1 SLC25A19 SLC25A33 SLC25A4 SLC25A44 SLC26A11 SLC27A1 SLC29A1 SLC2A12 SLC2A4 SLC2A4RG SLC2A5 SLC2A6 SLC2A8 SLC30A4 SLC30A9 SLC31A1 SLC35E2B SLC35F1 SLC35F2 SLC35F6 SLC38A3 SLC38A5 SLC38A6 SLC39A8 SLC40A1 SLC41A1 SLC43A2 SLC44A2 SLC46A3 SLC49A3 SLC50A1 SLC5A10 SLC5A12 SLC5A3 SLC5A5 SLC60A2 SLC66A1 SLC67A1 SLC6A20 SLC6A7 SLC6A8 SLC6A9 SLC75A1 SLC7A1 SLC7A11 SLC7A5 SLC7A8 SLC8A2 SLC9A1 SLC9A4 SLC9A5 SLC9C1 SLIT3 SLITRK3 SMAD7 SMAD9 SMARCA2 SMARCD1 SMG6 SMIM1 SMIM14 SMYD3 SNAI3 SNAP25 SNAPC1 SNAPIN SNCB SNF8 SNRNP200 SNRNP27 SNRNP35 SNRPA SNRPA1 SNUPN SNX11 SNX12 SNX17 SNX19 SNX32 SNX4 SNX7 SOCS4 SORCS2 SORL1 SOS2 SOX4 SOX8 SPAG16 SPAG8 SPATA2L SPC24 SPG11 SPG7 SPI1 SPIN1 SPINDOC SPIRE2 SPNS1 SPOP SPPL2B SPRED1 SPRED3 SPRY1 SPRY2 SPRY4 SPSB2 SPTLC1 SPX SRC SRFBP1 SRGAP3 SRP19 SRP72 SRRM1 SRSF10 SRSF6 SS18 SSBP3 SSBP4 SSNA1 ST13 ST14 ST6GALNAC4 ST8SIA2 ST8SIA5 STAC2 STAG1 STAG3 STAMBP STAR STARD5 STARD6 STARD9 STAT2 STC1 STC2 STEAP3 STIM2 STK10 STK11 STK17B STK32B STK4 STN1 STOML2 STPG1 STPG4 STRC STRIP1 STX1B STX2 STX5 STXBP3 SUOX SUPT3H SUSD6 SUZ12 SVIL SYCP2 SYNDIG1L SYNE3 SYNE4 SYNJ1 SYNJ2 SYNRG SYPL1 SYT2 TAF10 TAF1B TAF1D TAF4 TAF4B TAF7 TAF9B TAGLN TAMALIN TAOK2 TATDN3 TAX1BP1 TAX1BP3 TBC1D1 TBC1D10B TBC1D15 TBC1D17 TBC1D8B TBC1D9B TBCA TBKBP1 TBL3 TBX3 TBX6 TCEA3 TCEANC TCEANC2 TCERG1 TCF3 TCF4 TCF7 TCN1 TCTA TDRD3 TDRKH TEC TECPR1 TENT5C TEP1 TEPSIN TERT TESC TESMIN TET1 TEX30 TFIP11 TFPI2 TGFB1 TGFBR3 TGM5 THAP11 THAP2 THOC6 THOC7 THPO THRB THUMPD2 TIA1 TIE1 TIFA TIGAR TIMCC TIMM13 TINAGL1 TIPE1 TJP1 TK2 TKT TLDC2 TLE1 TLE4 TLE5 TLN2 TLR2 TLR6 TM2D2 TMBIM6 TMC5 TMCC2 TMCC3 TMCO1 TMED1 TMED10 TMED4 TMED7 TMEM106A TMEM11 TMEM115 TMEM117 TMEM126B TMEM127 TMEM131L TMEM135 TMEM140 TMEM145 TMEM151B TMEM182 TMEM184A TMEM196 TMEM200A TMEM208 TMEM229A TMEM229B TMEM253 TMEM265 TMEM269 TMEM278 TMEM38B TMEM39A TMEM41B TMEM52 TMEM59L TMEM74B TMEM86A TMEM9 TMEM95 TMF1 TMPPE TMPRSS11A TMTC2 TMX1 TMX4 TNFRSF12A TNFRSF6B TNFSF13B TNFSF9 TNIK TNIP1 TNIP2 TNNI2 TNNT1 TNPO2 TNPO3 TNRC18 TNRC6C TNS2 TOMM20 TOMM34 TOMM7 TOP1MT TOP3B TP53I3 TP53INP2 TPCN1 TPD52L2 TPI1 TPK1 TPM4 TPRG1L TPRKB TPST1 TRA2B TRAF1 TRAF3IP2 TRANK1 TRAPPC12 TREML2 TREX1 TRIM11 TRIM15 TRIM26 TRIM37 TRIM39 TRIM63 TRIM66 TRIO TRIP10 TRMO TRMT11 TRNAU1AP TRPC4 TRPV2 TRPV5 TRRAP TSEN15 TSHZ1 TSLIG3B TSPAN10 TSPAN2 TSPO TSPO2 TSPYL4 TSR3 TSTD2 TTC24 TTC39A TTC7B TTL TTPAL TTYH3 TUBA1B TUBA8 TUBB4A TUBGCP2 TULP2 TWNK TXLNA TXN TXNDC16 TXNDC17 TXNL4B TYRO3 U2SURP UAP1 UBA1 UBB UBD UBE2C UBE2G2 UBE2J1 UBE2L6 UBE2QL1 UBE2S UBE2T UBP1 UBR2 UBTF UCHL1 UCHL3 UCK2 UFD1 UFL1 UFSP2 UGP2 ULBP1 ULK3 UNC119 UNC13A UNC5A UNC5CL UNC93A UPF3A UPK3A UPP1 UQCC6 UQCRC2 URI1 UROD USF1 USP10 USP18 USP19 USP25 USP34 USP35 USP38 USP44 USPL1 UST UTP18 VBP1 VDAC1 VDAC2 VDAC3 VEGFA VGLL1 VGLL3 VHL VMA22 VMO1 VMP1 VPS13B VPS13C VPS16 VPS18 VPS26B VPS52 VRK3 VTI1B VWA1 VWA5B2 WAS WASHC1 WBP1L WDR12 WDR18 WDR24 WDR47 WDR54 WDR6 WDR70 WDR82 WDR83 WDSUB1 WDTC1 WEE1 WFIKKN1 WFS1 WHAMM WHR1 WIPF2 WIPI2 WNT7B WSB1 WWC1 WWP2 WWTR1 XDH XKR4 XPO1 XPOT XRN2 XYLT1 YBEY YBX2 YBX3 YDJC YES1 YIF1B YJU2 YJU2B YPEL3 YPEL4 ZAN ZAP70 ZBED1 ZBP1 ZBTB24 ZBTB40 ZBTB46 ZBTB48 ZBTB49 ZBTB8A ZC3H12D ZC3H4 ZC3H6 ZC3HAV1L ZCCHC7 ZCRB1 ZCWPW1 ZDHHC13 ZDHHC8 ZER1 ZFC3H1 ZFP62 ZFP69B ZFTA ZFTRAF1 ZKSCAN1 ZKSCAN4 ZKSCAN5 ZKSCAN7 ZMAT2 ZMIZ2 ZMYM6 ZMYND11 ZNF12 ZNF135 ZNF165 ZNF175 ZNF18 ZNF180 ZNF184 ZNF189 ZNF197 ZNF213 ZNF226 ZNF227 ZNF236 ZNF260 ZNF263 ZNF277 ZNF280B ZNF282 ZNF292 ZNF3 ZNF304 ZNF322 ZNF326 ZNF35 ZNF354B ZNF358 ZNF362 ZNF385C ZNF395 ZNF407 ZNF461 ZNF467 ZNF488 ZNF502 ZNF511 ZNF524 ZNF567 ZNF570 ZNF581 ZNF583 ZNF596 ZNF608 ZNF613 ZNF623 ZNF653 ZNF668 ZNF684 ZNF688 ZNF692 ZNF710 ZNF713 ZNF772 ZNF773 ZNF81 ZNFX1 ZNHIT1 ZPBP2 ZRANB3 ZSCAN12 ZSCAN2 ZSCAN31 ZSWIM5 ZSWIM6 ZSWIM8 ZXDC ZZEF1
